Source: Rummagene, which extracts columns of genes from supplementary tables. Genes are given as human symbols even where the study used another organism, and not in the table's order.

Genes (36): PPP2R1A STK11 GNA11 PTEN NFE2L2 HRAS NRAS EGFR GNAQ RET MET KRAS MED12 AKT1 PDGFRA IDH1 U2AF1 BRAF CTNNB1 FGFR2 GNAS FOXL2 IDH2 GATA3 PIK3CA TP53 ALK FGFR3 ESR1 CREBZF CDKN2A MYC FGFR1 CCND1 KIT ERBB2
Column: 10549_2021_6220_MOESM2_ESM.xlsx-Supl_Table_1-Unnamed_3
Caption: Supplementary file2 (XLSX 53 kb)

Genes (19): ALK MET STK11 FGFR2 NFE2L2 CTNNB1 FGFR3 PIK3CA EGFR ERBB2 KRAS TP53 BRAF GNAS HRAS U2AF1 CDKN2A AKT1 NRAS
Column: 10549_2021_6220_MOESM2_ESM.xlsx-Supl_Table_1-Unnamed_4
Caption: Supplementary file2 (XLSX 53 kb)

Genes (37): IDH1 AKT1 MET NFE2L2 NTRK3 KIT U2AF1 PDGFRA GNA11 CTNNB1 FGFR1 GNAS PPP2R1A PIK3CA MAP2K1 GNAQ ERBB2 STK11 CDKN2A CCND1 ALK ESR1 HRAS CREBZF BRAF MYC NTRK1 IDH2 GATA3 ROS1 KRAS PTEN FGFR2 FGFR3 EGFR NRAS TP53
Column: 10549_2021_6220_MOESM2_ESM.xlsx-Supl_Table_2-Unnamed_3
Caption: Supplementary file2 (XLSX 53 kb)

Genes (20): AKT1 CTNNB1 FGFR2 GNAS ALK MAP2K1 BRAF PIK3CA FGFR3 ERBB2 KRAS EGFR HRAS STK11 NRAS NFE2L2 CDKN2A U2AF1 MET TP53
Column: 10549_2021_6220_MOESM2_ESM.xlsx-Supl_Table_2-Unnamed_4
Caption: Supplementary file2 (XLSX 53 kb)

Genes (18): GATA3 ESR1 BRAF GNAS NFE2L2 STK11 PTEN TP53 CDKN2A FGFR3 AKT1 FGFR2 PIK3CA IDH2 KRAS U2AF1 NRAS ERBB2
Column: 10549_2021_6220_MOESM2_ESM.xlsx-Supl_Table_5-Unnamed_8
Caption: Supplementary file2 (XLSX 53 kb)

Paper: PMC8260509
